Paper: PMC12546524
Gene lists read by software from the paper's tables and supplementary files (Rummagene). Names were converted to human gene symbols, whatever the organism studied; row order is not kept.

Column: 234_2025_3702_MOESM1_ESM.docx-3-Genes
Genes (94): MYO16 PCDH1 NEXMIF PADI6 PLB1 LAIR2 CDCA8 DAB2IP TRIM9 LRRC69 HEY1 TRIM36 PRSS23 PCDHGA7 OTOF MAP1B VSIG2 GBP1 PLCD3 LMCD1 ADAMDEC1 MYO18B PSTPIP2 SERPINH1 FEN1 VIT C11orf65 ETFBKMT ZNF835 TEAD2 SLC47A1 SIX5 PPIE GSTO2 SULT1C4 STXBP1 MERTK C1orf198 EIF3CL TECTA PARP9 KIR2DL1 ZNF34 QRFP SPIRE2 SPTSSB PRRG4 ZAR1L HBG2 CACHD1 SERPING1 CCDC15 LGALSL RPP40 SEC14L5 SH3RF2 CPA5 NUAK1 AJUBA SLC4A10 OAZ3 KYNU ZNF358 CCNE2 ITGB1BP2 PARP14 MARVELD2 SYNJ2 PAM ARL17A WARS1 PSCA KAZN EDN3 STAT1 CLCN4 BSPRY CCL4L2 NEBL CTTN KIF5A GBP4 CCL3L3 GREM2 APOL6 C5orf47 GNLY SHISA7 DNASE1L3 IL31RA IFI27 SAXO1 ZNF577 CALD1

Column: 234_2025_3702_MOESM1_ESM.docx-4-BAIAP3
Genes (36): FADS2 COL17A1 GPER1 CSDC2 COL5A3 VSIG10 DEFA3 CAMP GPM6A SLC2A14 HBA2 MYO16 C3 PTPRG NEB TUBB2B HBA1 RPH3A SH3PXD2B RGPD6 PLBD2 MGP RPL3L DEFA1 DRICH1 HBB CACNA1A AZU1 VSIG4 APOA1 FN1 DEFA4 HROB KRT73 GPR20 FZD6

Column: 234_2025_3702_MOESM1_ESM.docx-5-Gene
Genes (37): OTOF CLCN4 ZNF577 HEY1 VIT OAZ3 NUAK1 LAIR2 CCL4L2 MYO16 C11orf65 PRSS23 KIF5A SLC47A1 PADI6 EIF3CL GSTO2 NEXMIF KIR2DL1 ZNF358 MYO18B SPIRE2 GNLY PCDH1 SH3RF2 GREM2 DAB2IP ADAMDEC1 LRRC69 MERTK PSCA C5orf47 SIX5 LMCD1 ETFBKMT IL31RA PCDHGA7

Column: 234_2025_3702_MOESM1_ESM.docx-6-Gene
Genes (5): APOA1 KRT73 HROB RPL3L CSDC2
